Paper: PMC11179574
Gene lists read by software from the paper's tables and supplementary files (Rummagene). Names were converted to human gene symbols, whatever the organism studied; row order is not kept.

Column: mmc1.pdf-36-Unnamed_0
Genes (7): MMP10, MMP12, MMP13, MMP3, MMP7, MMP8, MMP9
